Paper: PMC11263684 (part 7 of 8)
Source: Rummagene, which extracts columns of genes from supplementary tables. Genes are given as human symbols even where the study used another organism, and not in the table's order.

Column: 12276_2024_1259_MOESM2_ESM.xlsx-CC-Proliferating_T_cell
Genes (1143): AAMP, ABCF1, ABHD12, ACAA2, ACAT2, ACOT7, ACP1, ACTA2, ACTB, ACTG1, ACTL6A, ACYP1, ADH5, ADRM1, AGFG1, AGGF1, AHCY, AHI1, AIP, AK2, AKR1A1, AKT1, ALYREF, ANAPC11, ANAPC15, ANLN, ANP32B, ANP32E, ANXA1, ANXA2, ANXA5, AP1M1, AP1S1, AP2S1, APOBEC3B, APOBEC3C, APOBEC3G, APP, ARHGAP11A, ARHGAP19, ARHGDIA, ARL2, ARL3, ARL4C, ARL6IP1, ARL6IP6, ARPC1B, ARPC2, ARPC5, ASF1B, ASPM, ASPSCR1, ATAD2, ATAD5, ATF3, ATP1B3, ATP2B4, ATP5F1B, ATP5F1C, ATP5F1D, ATP5IF1, ATP5MC1, ATP5MC3, ATP5ME, ATP5MF, ATP5MJ, ATP5MK, ATP5PB, ATP5PD, ATP5PF, ATP5PO, ATP8A1, AURKA, AURKAIP1, AURKB, BACC1, BANF1, BARD1, BATF, BATF3, BAX, BAZ1B, BCL2L12, BIRC5, BLOC1S1, BRCA1, BRCA2, BRD7, BRI3BP, BTG1, BTG2, BUB1, BUB1B, BUB3, C12orf57, C12orf75, C1QBP, C1orf35, C21orf58, C9orf40, CALM2, CALM3, CAMK1, CAMK2N1, CAP1, CARHSP1, CBFB, CBX3, CBX5, CCDC124, CCDC167, CCDC34, CCL20, CCL3, CCL5, CCNA2, CCNB1, CCNB2, CCNE2, CCNH, CCT2, CCT3, CCT5, CCT6A, CCT8, CD151, CD24, CD37, CD3E, CD44, CD48, CD59, CD63, CD69, CD70, CD74, CD82, CD8A, CD9, CD96, CDC123, CDC20, CDC25A, CDC25B, CDC45, CDC6, CDC7, CDCA2, CDCA3, CDCA4, CDCA5, CDCA7, CDCA7L, CDCA8, CDK1, CDK2, CDK2AP2, CDK4, CDK5RAP2, CDKN2A, CDKN2C, CDKN2D, CDKN3, CDT1, CENPA, CENPB, CENPE, CENPF, CENPH, CENPK, CENPM, CENPN, CENPP, CENPS, CENPU, CENPW, CENPX, CEP152, CEP55, CEP57, CEP78, CERS6, CFL1, CHAF1A, CHAF1B, CHCHD1, CHCHD2, CHEK1, CHMP1A, CHMP4B, CHTF18, CIAO2A, CIP2A, CIRBP, CISD2, CKAP2, CKAP2L, CKAP5, CKS1B, CKS2, CLIC1, CLN6, CLSPN, CLTA, CMC1, CNN2, CNTRL, COA6, COMMD4, COMTD1, COPE, COPRS, COPS3, CORO1A, COTL1, COX16, COX17, COX20, COX5A, COX5B, COX6A1, COX6B1, COX6C, COX7A2, COX7B, COX8A, COXFA4, CPSF4, CREM, CRIP1, CSF2, CSNK2B, CSRP1, CST3, CST7, CTNNAL1, CTSB, CTSW, CTSZ, CUEDC2, CXCL13, CXCR4, CXXC5, CYB5B, CYC1, CYSTM1, CYTIP, DAZAP1, DAZAP2, DBF4, DBI, DBNDD2, DCPS, DCTN2, DCTN3, DCTPP1, DCXR, DDB2, DDT, DDX11, DDX39A, DDX39B, DDX46, DDX5, DEK, DEPDC1B, DHFR, DHRS4L2, DIAPH3, DLGAP5, DNA2, DNAJA1, DNAJB1, DNAJC15, DNAJC7, DNAJC8, DNAJC9, DNMT1, DNPH1, DONSON, DOT1L, DPM2, DSCC1, DSN1, DSTN, DTL, DTYMK, DUSP1, DUSP2, DUSP23, DUT, DYNC2I2, DYNLL1, E2F1, E2F2, E2F7, E2F8, EBP, ECI1, ECT2, EEF1A1, EEF1D, EEF1E1, EEF1G, EEF2, EFHD2, EIF1, EIF2S2, EIF4A1, EIF4A2, EIF4EBP1, EIF5A, ELAVL1, ELOB, ELOC, EMC9, ENO1, ENTPD1, ERH, ESCO2, ESYT1, ETFB, EVL, EXO1, EXOSC8, EZH2, FABP5, FAF1, FAM111A, FAM111B, FAM89B, FANCA, FANCD2, FANCG, FANCI, FANCL, FAU, FBL, FBXO5, FCMR, FDPS, FEN1, FIBP, FKBP1A, FKBP3, FOS, FOSB, FOXM1, FYN, GALK1, GAPDH, GEM, GEN1, GET3, GGCT, GGH, GINS2, GLO1, GLRX3, GMNN, GMPPB, GMPS, GNB1, GNB2, GNG5, GNLY, GOLIM4, GPAA1, GPR25, GRN, GSTM1, GSTO1, GSTP1, GTF2A2, GTF3C6, GTSE1, GUSB, GZMA, GZMB, GZMK, GZMM, H1-2, H1-3, H1-4, H1-5, H2AC11, H2AC12, H2AC13, H2AC14, H2AC16, H2AC17, H2AC20, H2AC21, H2AC4, H2AC6, H2AC8, H2AX, H2AZ1, H2AZ2, H2BC11, H2BC18, H2BC9, H3-3A, H3-3B, H3C10, H3C11, H3C12, H3C2, H3C3, H3C4, H3C7, H3C8, H4C3, H4C4, H4C6, H4C8, HACD3, HADH, HADHA, HAT1, HAUS1, HAUS4, HAUS8, HCFC1, HCFC1R1, HCST, HDAC1, HDAC2, HDGF, HELLS, HINT1, HINT2, HIRIP3, HJURP, HLA-C, HLA-DPA1, HLA-DQA1, HLA-DQA2, HLA-DQB1, HLA-DRA, HLA-DRB1, HLA-DRB5, HLA-E, HMGA1, HMGB1, HMGB2, HMGB3, HMGN1, HMGN2, HMGN3, HMMR, HNRNPA2B1, HNRNPA3, HNRNPAB, HNRNPD, HNRNPF, HNRNPL, HNRNPM, HNRNPR, HNRNPU, HNRNPUL2, HP1BP3, HPF1, HPGD, HPRT1, HSBP1, HSD17B10, HSP90B1, HTATSF1, HTRA1, ID1, IDH2, IDS, IER2, IER3, IER3IP1, IFI16, IFI27, IFI27L1, IFI27L2, IFI6, IFITM1, IFITM3, IFT25, IL32, IL7R, ILF2, ILF3, IMMP1L, IMPDH2, INCENP, ISG20, ITGB1BP1, ITGB3BP, ITM2A, ITM2B, ITPK1, JPT1, JUN, JUNB, JUND, KDELR1, KIF11, KIF14, KIF15, KIF20A, KIF20B, KIF22, KIF23, KIF2C, KIF4A, KIFC1, KLF6, KLRB1, KNL1, KNTC1, KPNA2, KPNB1, KRT18, KRT8, LAGE3, LAMTOR2, LAP3, LAPTM5, LASP1, LBR, LDHA, LDHB, LEPROTL1, LGALS1, LGALS3, LGALS4, LIG1, LMCD1, LMNB1, LMNB2, LRR1, LRRC45, LRRC59, LRRFIP1, LSM2, LSM3, LSM4, LSM5, LSM7, LTB, LUC7L2, LY6E, MACROH2A1, MAD2L1, MAD2L2, MAGOH, MAGOHB, MASTL, MAZ, MCL1, MCM10, MCM2, MCM3, MCM4, MCM5, MCM6, MCM7, MCMBP, MCRIP1, MCUR1, MDH1, MDH2, MEA1, MELK, MFGE8, MICOS10, MIF, MIIP, MIS18BP1, MKI67, MLEC, MND1, MPC2, MPDU1, MPST, MRPL11, MRPL12, MRPL13, MRPL17, MRPL27, MRPL28, MRPL37, MRPL51, MRPL52, MRPL57, MRPS12, MRPS24, MRPS34, MRPS6, MSH2, MSH6, MT-ND3, MT1E, MT2A, MTCH2, MTHFD1, MTHFD2, MXD3, MYBL2, MYL6, MYL6B, MYO1E, MZT1, MZT2A, MZT2B, NAA20, NAA38, NABP2, NACA, NAP1L1, NASP, NCAPD2, NCAPD3, NCAPG, NCAPG2, NCAPH, NCAPH2, NCS1, NDC80, NDUFA1, NDUFA11, NDUFA12, NDUFA13, NDUFA2, NDUFA6, NDUFA7, NDUFA9, NDUFAB1, NDUFB1, NDUFB10, NDUFB11, NDUFB2, NDUFB3, NDUFB4, NDUFB6, NDUFB7, NDUFB9, NDUFC1, NDUFC2, NDUFS3, NDUFS6, NDUFS8, NEIL3, NEK2, NENF, NME1, NME2, NONO, NOP10, NOP53, NOP56, NPM1, NR4A2, NRM, NSD2, NTAN1, NUBP2, NUCB2, NUCKS1, NUCLEOLIN, NUDC, NUDCD2, NUDT1, NUDT21, NUDT5, NUF2, NUP62, NUSAP1, NUTF2, OIP5, ORC6, OXCT1, P4HB, PA2G4, PABPN1, PAFAH1B3, PAICS, PAQR4, PARK7, PARP1, PBK, PCBD1, PCLAF, PCNA, PCNT, PDCD5, PDIA6, PDLIM1, PDLIM4, PDXK, PDXP, PFDN2, PFDN5, PFDN6, PFKL, PFN1, PGAM1, PGD, PGK1, PGP, PHB1, PHF1, PHF19, PHF5A, PHGDH, PHGR1, PHPT1, PIDD1, PIF1, PIK3IP1, PIK3R1, PIMREG, PIN1, PKM, PKMYT1, PLAAT4, PLK1, PLK4, PLSCR1, PMF1, PMM1, PNRC1, POC1A, POLA1, POLA2, POLD1, POLD2, POLD3, POLE, POLE4, POLQ, POLR2E, POLR2H, POLR2I, POLR2J, POLR2K, POLR2L, POLR3K, POMP, POP7, PPA1, PPDPF, PPIA, PPIF, PPIH, PPM1G, PPP1CA, PPP1R14B, PPP1R15A, PPP4C, PRC1, PRDX1, PRDX2, PRDX3, PRDX5, PRDX6, PRELID1, PRIM1, PRKAR1B, PRKDC, PRPF19, PRPSAP1, PRR11, PSIP1, PSMA1, PSMA2, PSMA3, PSMA4, PSMA5, PSMA6, PSMA7, PSMB1, PSMB2, PSMB3, PSMB5, PSMB6, PSMB7, PSMB8, PSMB9, PSMC2, PSMC3, PSMC3IP, PSMC5, PSMD1, PSMD14, PSMD8, PSME2, PSMG1, PSMG2, PTBP1, PTMA, PTMS, PTPRC, PTTG1, PUF60, PXMP2, PYCR2, RAB11B, RAB5IF, RAB8A, RABL6, RAC1, RAC2, RACGAP1, RACK1, RAD21, RAD23A, RAD51, RAD51AP1, RAD51C, RAD54L, RALY, RAN, RANBP1, RANGAP1, RBBP4, RBBP7, RBBP8, RBL1, RBM17, RBPJ, RBX1, RCC1, RCC2, RCCD1, RECQL4, REEP4, RFC1, RFC2, RFC3, RFC4, RFC5, RFWD3, RHEB, RHOA, RMI2, RNASEH2A, RNASEH2B, RNASEH2C, RNF167, RNPS1, ROMO1, RPA1, RPA2, RPA3, RPL10, RPL11, RPL12, RPL13, RPL14, RPL17, RPL18, RPL18A, RPL19, RPL24, RPL26, RPL26L1, RPL28, RPL29, RPL3, RPL30, RPL32, RPL34, RPL35A, RPL36, RPL36AL, RPL39, RPL39L, RPL41, RPL5, RPL6, RPL7A, RPL8, RPL9, RPN1, RPN2, RPS12, RPS13, RPS14, RPS15, RPS15A, RPS17, RPS18, RPS19, RPS20, RPS23, RPS25, RPS26, RPS27, RPS27A, RPS27L, RPS28, RPS3, RPS3A, RPS4X, RPS6, RPS7, RPS8, RPSA, RRBP1, RRM1, RRM2, RRP7A, RSRC1, RTF2, RTN3, RTRAF, RUVBL2, S100A10, S100A11, S100A6, SAC3D1, SACK1D, SAE1, SAMD1, SAPCD2, SARAF, SARNP, SCCPDH, SEC61B, SEC61G, SEM1, SERBP1, SET, SF3A2, SF3B2, SF3B6, SFXN1, SGO1, SGO2, SGTA, SH3GLB2, SHCBP1, SHMT1, SHMT2, SIGMAR1, SIVA1, SKA1, SKA2, SKA3, SLBP, SLC1A4, SLC25A3, SLC25A39, SLC25A5, SLC27A2, SLC29A1, SLC2A3, SLC2A4RG, SLC35D2, SLC43A3, SLC7A1, SLIRP, SMC1A, SMC2, SMC3, SMC4, SMS, SNRNP25, SNRNP40, SNRPA, SNRPA1, SNRPB, SNRPC, SNRPD1, SNRPD3, SNRPE, SNRPF, SNRPG, SOX4, SPAG5, SPATS2L, SPC24, SPC25, SPDL1, SPINDOC, SQLE, SQOR, SRGN, SRI, SRP9, SRSF10, SRSF2, SRSF3, SRSF9, SSBP1, SSNA1, SSR3, SSRP1, STIL, STK17B, STK24, STMN1, STOML2, SUB1, SUGP2, SUGT1, SUMO2, SUMO3, SUPT16H, SUZ12, SYNCRIP, TACC1, TACC3, TAF15, TALDO1, TAP1, TCEA1, TCF19, TCF7, TEDC1, TENT5C, TESC, TFDP1, THOC6, THRAP3, TIMELESS, TIMM10, TIMM23, TIMM8B, TK1, TKT, TMA7, TMEM106C, TMEM107, TMEM109, TMEM14A, TMEM14C, TMEM18, TMEM238, TMEM258, TMEM97, TMPO, TMSB10, TMUB1, TMX1, TNFAIP3, TNFRSF18, TNFSF10, TNFSF4, TNS3, TOMM5, TOMM7, TOP2A, TOPBP1, TOR2A, TPGS2, TPI1, TPM1, TPM3, TPM4, TPR, TPRKB, TPT1, TPX2, TRAPPC1, TRIB1, TRIM28, TRIOBP, TRIP13, TRNAU1AP, TROAP, TSC22D1, TSC22D3, TSPAN3, TSPAN5, TSPYL2, TTF2, TUBA1B, TUBA1C, TUBA4A, TUBB, TUBB4B, TUBG1, TWF2, TXN, TXN2, TXNDC17, TXNL4A, TYMP, TYMS, UBC, UBE2A, UBE2C, UBE2I, UBE2L3, UBE2N, UBE2S, UBE2T, UBE2V1, UBL5, UFD1, UHRF1, UNG, UQCC2, UQCR10, UQCRC1, UQCRH, UQCRQ, USP1, VAMP2, VDAC1, VDAC3, VIM, VOPP1, VPS25, VPS29, VRK1, WDHD1, WDR1, WDR5, WDR54, WDR62, WDR76, WEE1, WIPF1, XCL1, XPO1, XRCC5, XRCC6, YBX1, YEATS4, YIF1B, YPEL5, YWHAE, YWHAH, YWHAQ, ZCRB1, ZDHHC12, ZFP36, ZFP36L2, ZFP91, ZGRF1, ZNF331, ZNF367, ZWILCH, ZWINT

Column: 12276_2024_1259_MOESM2_ESM.xlsx-CC-MAIT
Genes (609): ABCB1, ACP5, ADAM12, ADAM19, ADGRG1, AGFG1, AHI1, AHNAK, AHR, AKAP13, ALAS1, ALDOC, ALOX5AP, AMPD2, ANKRD28, ANXA1, AOAH, APMAP, APOBEC3G, APOBEC3H, AQP3, ARHGAP15, ARHGAP25, ARHGAP26, ARHGEF12, ARID5B, ARL3, ARL4A, ASB2, ATF3, ATF7IP2, ATM, ATP2A2, ATP2B4, ATP8B4, B4GALT5, BATF, BBLN, BCL2L11, BCL3, BHLHE40, BIN1, BIRC3, BLK, BLTP3B, BMAL1, BRD9, BTG1, BTG2, BZW1, CA2, CAMK4, CAMTA2, CAPG, CARD16, CAT, CBLB, CCDC107, CCL20, CCL3, CCL3L1, CCL4, CCL4L2, CCL5, CCNG2, CCNH, CCNI, CCNT1, CCR6, CCSAP, CD151, CD226, CD27, CD44, CD52, CD58, CD6, CD69, CD7, CD70, CD74, CD81, CD82, CD83, CD8B, CDKN1A, CDKN2D, CDV3, CEBPD, CELF2, CERK, CFL2, CHD1, CHD4, CIB1, CISH, CKLF, CLDND1, CLN6, CMC1, CMTM6, CMTM7, CNN2, COL5A1, COMMD6, CORO1B, COTL1, CPD, CPNE7, CRACDL, CRADD, CREM, CRIP1, CRTAM, CRY1, CRYBG1, CSF1, CSF2, CSRNP1, CST7, CTLA4, CTNNA1, CTNNB1, CTSA, CTSB, CTSD, CTSH, CXCL13, CXCR3, CXCR4, CXCR6, CXXC5, CYBA, DAPK2, DBN1, DDX3X, DENND2D, DGKZ, DNAJB6, DNPH1, DPP4, DRC9, DSE, DTHD1, DUSP16, DUSP4, DUSP5, DUT, EEIG1, EGR1, EHBP1L1, EIF4A1, EIF4EBP1, ELK3, EMP3, ENTPD1, EOMES, EPB41, ERN1, ERP29, ESYT1, ESYT2, ETS1, F2R, FARS2, FAU, FKBP11, FLNA, FLOT1, FMNL1, FNBP1, FOS, FOSB, FOSL2, FOXO1, FRMD4B, FSD1, FURIN, FUT8, FYB1, FYCO1, G3BP2, GADD45A, GADD45G, GALC, GALM, GALNT1, GAPDH, GBP2, GBP5, GDE1, GEM, GGA2, GIMAP1, GIMAP2, GIMAP4, GIMAP5, GIMAP7, GLIPR2, GNA15, GNLY, GOLGA8A, GOLGA8B, GOLIM4, GPR171, GPR174, GPR25, GPR65, GPRIN3, GSPT1, GSTK1, GSTP1, GTF3C1, GZMA, GZMB, GZMH, GZMK, GZMM, H1-3, H2AC11, H2AZ1, H3C4, H4C3, HAVCR2, HDLBP, HELZ, HIF1A, HIPK2, HLA-DMA, HLA-DPA1, HLA-DPB1, HLA-DQA1, HLA-DQB1, HLA-DRA, HLA-DRB1, HLA-DRB5, HMGA1, HMGN2, HOPX, HOXB2, HPGD, HSP90B1, HSPA5, HSPA6, HSPA9, HSPB1, ICOS, ID2, IDH2, IER5, IFI44, IFITM1, IFNG, IFNGR1, IGFLR1, IKZF2, IL10RA, IL12RB1, IL17A, IL17RE, IL18RAP, IL21R, IL22, IL23R, IL26, IL2RB, IL2RG, IL4I1, IL4R, INPP1, INPP4B, INPP5F, INSIG1, IQGAP2, IRF4, IRS2, ISG20, ITGAE, ITGAL, ITGB2, ITGB7, ITK, ITM2A, ITM2C, IVNS1ABP, JAK1, JAK3, JAML, JARID2, JMY, JUN, JUNB, JUND, KCNA3, KDM5B, KDM6B, KIF5C, KIT, KLF2, KLRB1, KLRC2, KLRD1, KLRK1, KMT2E, KRT86, LAG3, LAMTOR4, LAPTM5, LAT, LAX1, LAYN, LDHB, LDLRAD4, LEPROTL1, LFNG, LGALS1, LGALS3, LIMA1, LIME1, LMNA, LMNB1, LPCAT4, LPIN2, LPXN, LST1, LTB, LY6E, LYAR, MACF1, MAEA, MAF, MAN1A1, MAP3K8, MAPKAPK2, MAST4, MBNL2, MBP, MCAM, MCL1, MCUB, MGAT4A, MKNK1, MMD, MPHOSPH8, MPRIP, MSN, MT2A, MYL12A, MYO1E, MZT2B, NAMPT, NBL1, NCF1, NCF4, NCK2, NCR3, NCS1, NDFIP2, NDUFC1, NEK7, NELL2, NFAT5, NFATC2, NFE2L2, NFIL3, NFKB1, NFKB2, NFKBIA, NFKBIZ, NINJ1, NKG7, NOTCH2, NR1D1, NR4A1, NRIP1, NUCB2, OAS1, OASL, OSTF1, P2RY8, PAK2, PBX4, PBXIP1, PDCD1, PDE4D, PECAM1, PELI1, PER1, PERP, PFKFB3, PHACTR2, PHLDA1, PHTF2, PHYKPL, PIK3AP1, PIK3IP1, PIK3R1, PIM1, PIM2, PIM3, PITPNC1, PKM, PLAAT3, PLAAT4, PLEK, PLP2, PLPP1, PLXND1, PMEPA1, PPIF, PPM1B, PPP1R14B, PPP1R15B, PPP2R2B, PRDM1, PREX1, PRKAB1, PRMT9, PRNP, PRR13, PRR5, PSIP1, PSMB9, PSPH, PTGER2, PTMS, PTP4A2, PTPN22, PTPN7, PTPRJ, PTTG1, QSOX1, QTMAN, RAB11FIP1, RAB27A, RAB8B, RALGDS, RAP1B, RAPGEF6, RASGEF1B, RASSF5, RBPJ, REC8, REEP3, REL, RELB, RELT, RESF1, RGS1, RGS16, RGS2, RIPOR2, RNF19A, RORA, RORC, RPL14, RPL21, RPL23A, RPL26, RPL27A, RPL30, RPL35, RPL36, RPL36A, RPL38, RPL39, RPL41, RPL7A, RPL9, RPLP0, RPS12, RPS14, RPS15, RPS15A, RPS18, RPS21, RPS25, RPS27, RPS27A, RPS28, RPS29, RPS3, RPS6KA3, RPS7, RPS8, RSRP1, RUNX1, RUNX2, S100A10, S100A11, S100A4, S100A6, SAMD3, SAP18, SATB1, SCART1, SDC4, SDCBP, SDF2L1, SEC14L1, SELENOT, SEPTIN2, SERPINH1, SH2D1A, SH2D2A, SHISA5, SIPA1L1, SIRPG, SLA2, SLAMF1, SLAMF7, SLC16A3, SLC2A3, SLC4A10, SLC7A5, SLC7A6, SLF1, SLFN5, SNX9, SOX4, SP110, SPOCK2, SPRY1, SPTAN1, SPTY2D1, SQSTM1, SREBF2, SRGAP3, SRGN, STAT3, STMN1, SUB1, SUN2, SURF4, SUSD6, SYNE1, SYNGR2, SYNJ2, SYTL2, TANK, TBC1D31, TBCD, TBXAS1, TC2N, TCF7, TCTN3, TENT5C, TGFB1, THBS1, THEMIS, TIFA, TIGIT, TLE1, TLN1, TMED8, TMEM167A, TMEM263, TMEM273, TMIGD2, TMSB10, TNFAIP3, TNFRSF18, TNFRSF1B, TNFRSF25, TNFRSF9, TNFSF12, TNFSF13B, TNIP1, TNS3, TOMM7, TOX, TOX2, TP53I13, TPI1, TPM3, TPM4, TRAF1, TRMT112, TSC22D3, TUBA1B, TUBA4A, TUBB2A, TXK, TXNIP, UBASH3B, UBC, UCP2, VDR, VIM, VPS13C, VSTM4, WHRN, WIPF1, XCL1, XCL2, YBX3, YWHAH, YWHAQ, ZBTB16, ZBTB38, ZC3H12A, ZEB2, ZFAND5, ZFP36, ZFP36L1, ZNF267, ZNF282, ZNF683, ZNRF1

Column: 12276_2024_1259_MOESM2_ESM.xlsx-CC-NK_gd-like_T_cell
Genes (503): ABCB1, ABCG1, ABHD17A, ABRACL, ACAP1, ACP5, ACTB, ACTG1, ADAM12, ADAM19, ADAM8, ADD3, ADGRE5, ADGRG1, ADK, ADRB2, ADRM1, AGFG2, AGPAT4, AGTPBP1, AHNAK, AHR, AKNA, ALOX5AP, ANKRD28, ANXA5, ANXA6, AOAH, APBB1IP, APMAP, AQP3, ARFGAP2, ARHGAP18, ARHGAP26, ARHGAP27, ARHGEF12, ARL3, ARL6IP6, ASB2, ASTE1, ATF3, ATG4D, ATM, ATP2A2, ATP5MC3, BAG6, BATF, BCL9L, BCR, BIN2, BPGM, BTG1, C11orf21, C11orf58, C16orf54, C1orf21, CA2, CA5B, CAMK2N1, CAMK4, CANX, CAPG, CAPZB, CBX5, CCL20, CCL4, CCNG2, CCPG1, CCR5, CCR6, CD151, CD2, CD247, CD27, CD28, CD300A, CD37, CD38, CD3D, CD40LG, CD52, CD6, CD69, CD7, CD81, CD82, CD83, CD8A, CD9, CD96, CD99, CDC14A, CDKN2D, CEBPD, CELF2, CEP78, CERK, CHCHD10, CHST11, CKLF, CLDND1, CLIC1, CMC1, CMTM3, CNBP, CNPY3, COL6A2, COTL1, COX6C, COXFA4, CREBBP, CRLF3, CSK, CST7, CTLA4, CTSH, CTSW, CUEDC2, CX3CR1, CXCR6, CYBA, DAPK2, DDX39B, DEK, DGKZ, DLGAP4, DNPH1, DPP4, DPP7, DTHD1, DUSP2, DUSP4, DYNLL1, EDRF1, EEF1D, EFHD2, EIF4E2, ELOB, ELP3, EMP3, ENC1, ENSA, ENTPD1, EOMES, ETFB, EVL, FABP5, FAM162A, FAM177A1, FARSA, FAU, FCGR3A, FCMR, FCRL3, FCRL6, FGFBP2, FGR, FKBP1A, FLNA, FOXO1, FTL, FURIN, GADD45G, GALM, GALNT3, GAPDH, GCLM, GCSAM, GEM, GLUL, GNA13, GNA15, GNAS, GNLY, GNS, GOLGA8A, GOLGA8B, GPBP1, GPKOW, GPR183, GPR25, GSTP1, GYG1, GZMH, GZMM, H3-3B, HARS1, HAVCR2, HCST, HDLBP, HIF1A, HIPK2, HLA-B, HLA-C, HLA-DPB1, HLA-DQB1, HLA-DRB1, HLA-E, HMG20B, HNRNPH2, HNRNPLL, HPGD, ICAM3, ID2, IER2, IFI44, IFITM1, IFITM2, IFITM3, IFNGR1, IKZF1, IL10RA, IL23R, IL4I1, IL7R, INO80E, IQGAP2, IRF1, IRF4, ISCU, ISG20, ITGA1, ITGAE, ITGB1, ITGB2, ITK, ITM2B, ITM2C, ITPRIP, IVNS1ABP, IWS1, JAK3, JAML, KBTBD8, KIR2DL3, KIR3DL1, KIR3DL2, KLF12, KLF2, KLF3, KLHL9, KLRB1, KLRC2, KLRD1, KLRF1, KLRG1, KLRK1, KMT2C, LAGE3, LAIR2, LAPTM5, LAYN, LDLRAD4, LETMD1, LGALS3, LIMS1, LITAF, LLGL2, LPCAT4, LPXN, LSM2, LST1, LTB, LYAR, MAN1A1, MAPKAP1, MARK4, MAST4, MATK, MBD2, MCTP2, MDH1, METRNL, MGAT4A, MGAT5, MICAL1, MIIP, MYADM, MYBL1, MYH9, NAMPT, NBL1, NCF1, NCF4, NCR1, NCR3, NDFIP2, NDUFB3, NDUFS7, NDUFS8, NEK9, NELL2, NFKB2, NFKBIZ, NKG7, NMRK1, NOB1, NOP53, NR4A2, ODF2L, ORAI1, OSTF1, OXNAD1, P2RY8, PAG1, PAK2, PAN3, PBX4, PCNA, PCNX2, PDCD1, PDE4DIP, PDIA6, PER1, PERP, PFKFB3, PHF14, PHLDA1, PHPT1, PHTF2, PIK3R1, PIM1, PLAC8, PLEC, PLEK, PLPP1, PLSCR1, PMEPA1, PMVK, PPP1R10, PPP2R2B, PPP2R5C, PPP6R1, PRDM1, PRDX3, PRDX5, PRF1, PRKAR1B, PRKX, PRMT2, PRR5L, PRSS23, PSMA1, PSME2, PTGDR, PTGER2, PTMS, PTP4A2, PTRHD1, PXN, QTRT1, RAB29, RAB3GAP1, RALA, RALGAPA1, RAN, RASA3, RASGRP2, RBM38, RBPJ, RCAN3, RETREG1, RGS1, RHOB, RIPK2, RIPOR2, RNASET2, RNF125, RO60, RORC, RPL14, RPL18A, RPL19, RPL21, RPL23A, RPL26, RPL3, RPL30, RPL36AL, RPL5, RPL7A, RPLP0, RPLP1, RPS14, RPS15A, RPS21, RPS27, RPS27A, RPS28, RPS3, RPS7, RTN3, S100A10, S1PR1, S1PR5, SAMD3, SAMSN1, SELPLG, SEM1, SEPTIN1, SESN2, SH3BP1, SH3BP5, SHMT2, SIRPG, SIT1, SLAMF1, SLC16A7, SLC25A5, SLC25A53, SLC2A4RG, SLC7A5, SLC7A6, SMAD7, SMAGP, SNRPD1, SNX6, SNX9, SOCS3, SPOCK2, SPON2, SPRY1, SRGAP3, SRSF8, SSR2, STAG2, STK17A, STK17B, STK24, STK38, STT3B, SUN2, SUPT3H, SUPT5H, SYNE1, SYNGR2, SYTL3, TANK, TBL1XR1, TBX21, TCTN3, TERF1, TFDP2, TGFB1, TGFBR3, THEMIS, THEMIS2, TIGIT, TLE4, TLE5, TMBIM1, TMCC3, TMEM14C, TMEM167A, TMEM238, TMIGD2, TMPO, TMSB10, TMSB4X, TNFAIP3, TNFAIP8, TNFRSF18, TNFRSF25, TNFSF10, TNFSF13B, TNFSF9, TNIP3, TOMM5, TOMM7, TPI1, TPST2, TRAF1, TSC22D3, TSEN34, TTC38, TTC39C, TTC7A, TUBA4A, TXNIP, TYMP, TYROBP, UBASH3A, UBC, UBE2F, UBE2H, UBE2J1, UPP1, URI1, VAV3, VBP1, VIM, XCL2, XRN2, YBX3, YJU2B, YPEL3, ZBTB16, ZEB2, ZFP36L1, ZNF267, ZNF706, ZNRF1, ZYX

Column: 12276_2024_1259_MOESM2_ESM.xlsx-CC-Apoptotic_T_cell
Genes (112): ABHD17A, AP3S1, ARHGEF3, ARPC5L, ATP5F1E, ATP5MK, BANF1, BTF3, C6orf47, C9orf78, CD40LG, CD44, CDK13, CEMIP2, CISH, CREM, CST7, CTDNEP1, CXCR4, DDX3X, DYNLT1, EEF1B2, EEF1D, EIF4E3, FAU, GATD1, GTF3C6, GZMK, HAGH, KLRG1, LDHA, LDLRAD4, MED28, METTL8, MRPS16, MT-ATP6, MT-ATP8, MT-CO1, MT-CO2, MT-CO3, MT-CYB, MT-ND1, MT-ND2, MT-ND3, MT-ND4, MT-ND4L, MT-ND5, MT-ND6, NSD2, ODC1, ORC3, OST4, OXNAD1, PIGT, PMEPA1, PTMA, PTPN9, PUM1, RAB33A, RNF187, RPL10, RPL14, RPL23A, RPL26, RPL28, RPL30, RPL32, RPL34, RPL35, RPL36, RPL36A, RPL39, RPL41, RPL5, RPS13, RPS14, RPS15A, RPS18, RPS21, RPS23, RPS24, RPS27, RPS27A, RPS28, RPS29, RPS3, RPS3A, RPS4X, RPS7, RPS9, SDHA, SERINC5, SH2D2A, SLC25A33, SLC66A3, SNRNP200, SNU13, SRRT, SRSF2, STIMATE, TAF10, TIAL1, TINF2, TNFRSF14, TRMT11, UBE3B, UBXN1, UQCRC2, YTHDC1, ZBTB45, ZFYVE26, ZNF274

Column: 12276_2024_1259_MOESM2_ESM.xlsx-MN-Naive_Memory_T_cell
Genes (669): A2M, AAAS, AAMP, ABCD4, ABR, ACAA2, ACAT1, ACAT2, ACLY, ACOT2, ACOT7, ACP1, ACTL6A, ACY1, ADAMTS1, ADI1, AEBP1, AGRN, AHCY, AIF1, AIMP1, AK1, AKAP6, AKR7A2, AKT1, ALK, ALKBH7, ANAPC11, ANAPC13, ANP32B, AP2S1, APOC2, APOE, APP, APPL2, ARFGAP3, ARHGAP15, ARMCX3, ARPC5L, ASAH1, ASF1B, ASL, ASPM, ATAD2, ATG2A, ATG3, ATIC, ATP2A2, ATP5F1C, ATP5MF, ATP5PF, ATP5PO, ATP6V0B, AURKB, AZI2, B2M, BACE2, BACH1, BCL2L12, BEX3, BFAR, BIRC5, BIRC7, BMI1, BRI3, BTG1, BUB3, BZW2, C14orf119, C1QBP, CAMLG, CAPN3, CARHSP1, CBR1, CCAR1, CCDC167, CCDC34, CCL3, CCNB2, CCND1, CCNI, CCT5, CD3D, CD3E, CD3G, CD48, CD52, CD69, CD7, CD8A, CD9, CD99, CDC20, CDC25B, CDCA3, CDCA5, CDCA8, CDK1, CDK10, CDK2AP1, CDK4, CDK6, CDKN2AIP, CDKN3, CDT1, CEBPD, CENPA, CENPE, CENPF, CENPH, CENPM, CENPQ, CENPU, CENPW, CENPX, CEP55, CFAP97, CHD8, CHMP2B, CHMP4A, CHTOP, CHURC1, CIAO2A, CIZ1, CKAP2L, CKAP5, CKS1B, CLEC11A, CLEC2D, CLIP4, CLSPN, CNPY2, COL6A1, COMMD2, COMTD1, COPB1, COPE, COQ9, COX5B, COX6B1, COX6C, CRYAB, CSNK2A1, CST3, CTNNAL1, CTSL, CTSW, CUL3, CXCR4, CYC1, CZIB, DBI, DCT, DDX39B, DDX49, DESI1, DHFR, DHX30, DICER1, DKC1, DLGAP5, DNAJB1, DNAJC7, DNAJC9, DNPH1, DTD1, DTYMK, DUSP1, DUSP2, DUT, DYNC2I2, DZIP3, E2F5, EBP, EDNRB, EHBP1L1, EID1, EIF1AX, EIF1B, EIF2B2, EIF2S3, EIF3B, EIF3H, EIF3M, EIF4A1, EIF4EBP1, EIF5A, EIF6, ELAVL1, ELP5, ENY2, EOLA2, EPN1, ERH, ERLEC1, EWSR1, EXOSC8, EZH2, FABP5, FAM167B, FAM193A, FANCA, FANCI, FARSA, FAU, FBXO5, FDPS, FEM1B, FEN1, FKBP8, FOXN3, FSCN1, FTO, GALT, GAPDH, GART, GBP1, GCSH, GGCT, GGH, GINS2, GLO1, GMNN, GMPPB, GNG5, GOLPH3, GOT2, GPKOW, GPN3, GPNMB, GRAMD1A, GRSF1, GSN, H1-3, H1-4, H1-5, H2AC11, H2AC12, H2AC6, H2AZ1, H2BC15, H2BC9, H3C10, H3C2, H3C4, HADH, HAT1, HAUS4, HCFC1, HCST, HERC1, HES1, HEXD, HLA-A, HLA-B, HLA-C, HLTF, HMGB1, HMGB2, HMGB3, HMGN1, HMGN2, HMGN3, HMMR, HNRNPA3, HNRNPAB, HNRNPD, HNRNPLL, HNRNPM, HNRNPR, HNRNPUL2, HPRT1, HSBP1, HSD17B10, HSPBP1, IAH1, IARS2, ICAM1, IDH2, IER3IP1, IFI16, IFIH1, IFITM1, IFITM2, IFRD2, IFT25, IGFBP2, IGFBP5, IGFBP7, IL32, IL7R, ILF2, IMMP1L, IMPDH2, INF2, INSIG2, ISOC2, ISYNA1, ITGB1BP1, JUNB, JUND, KCTD20, KIF11, KIF22, KIF5B, KIFC1, KLF6, KNL1, KPNA2, KRTAP19-1, LACTB, LAGE3, LAMTOR2, LAP3, LAPTM4B, LAPTM5, LDHA, LEMD2, LRPPRC, LRRC58, LSM4, LSM8, LTB, LYRM4, LZIC, MACROH2A1, MAGEA4, MAGOH, MAP3K11, MARCKSL1, MCM3, MCM4, MCM7, MDH1, MDK, MED17, MED29, METRN, MGP, MITF, MKI67, MLANA, MLF2, MND1, MRPL13, MRPL14, MRPL34, MRPL41, MRPL57, MRPS14, MRPS18C, MRPS35, MRPS5, MT-ATP6, MT-CO3, MT-ND2, MT-ND4L, MTHFD2, MTRFR, MTX2, MXD3, MYBL2, MYC, MYL12A, MYO10, MZT2A, NAP1L1, NAV2, NBN, NCAPG, NCAPH, NDC80, NDUFA13, NDUFAF3, NDUFB1, NDUFB7, NDUFB9, NDUFC1, NDUFC2, NDUFS2, NDUFS3, NDUFS7, NDUFS8, NDUFV2, NELFCD, NIT2, NME1, NOC2L, NONO, NPM1, NPTN, NR1H2, NRM, NRN1, NSD2, NSG1, NSUN2, NT5C3B, NT5DC2, NUDT1, NUDT21, NUP155, NUP37, NUSAP1, ODF2, OIP5, OSBPL1A, OSBPL9, P4HB, PAGE1, PAGE5, PAICS, PAQR4, PAXBP1, PCBP2, PCGF5, PCLAF, PCNA, PCOLCE, PDCD5, PDLIM4, PDXK, PDZD11, PEBP1, PEPD, PFDN2, PFDN6, PFKL, PGD, PHACTR1, PHB1, PHF19, PIGP, PIH1D1, PIN1, PIP4P2, PITPNA, PKM, PKMYT1, PLAA, PLK1, PLP1, PLTP, PMEL, PMP22, PMPCB, PNMA5, POLD1, POLD3, POLR1A, POLR2I, POP4, PPIA, PPIG, PPIH, PPP1R14B, PPP6R1, PRAME, PRC1, PRDX2, PRKDC, PRPF19, PRPF4, PRRC2B, PRSS21, PSENEN, PSIP1, PSMB2, PSMB4, PSMB5, PSMB7, PSMD6, PTPA, PTPRJ, PTTG1, PUS7L, PXMP2, QTRT1, RAB11B, RAB13, RAC1, RAD23B, RAD51AP1, RALBP1, RALY, RANBP1, RASGRP3, RBBP8, RBM33, RBMX2, RCHY1, REX1BD, RHOB, RHOBTB3, RIF1, RIMS2, RINT1, RIPK2, RNASE1, RNASEH1, RNASEH2A, RNASEK, RNF113A, RNF114, RNF4, RNF5, RPA1, RPA3, RPE, RPL13A, RPL36AL, RPL39L, RPLP0, RPS17, RPS29, RPS5, RRBP1, RRM2, RRP1B, RTCA, RTL8A, RTL8C, S100A1, S100A13, S100A4, S100B, SACK1D, SAE1, SARAF, SCAP, SCARB2, SDHC, SERBP1, SERPINE2, SGO1, SH2D1A, SH3BP2, SIGMAR1, SKA2, SLBP, SLC25A1, SLC25A3, SLC25A39, SLC35B2, SLC39A4, SLC43A3, SLC71A1, SLC75A1, SLU7, SMAD4, SMARCA5, SMC2, SMC4, SMS, SNRNP40, SNRPA1, SOCS1, SOX4, SPARC, SPATS2L, SPC25, SPOCK2, SPP1, SPRY2, SPTBN1, SPTSSA, SRGN, SRI, SRM, SRRM1, SRSF2, SRSF4, ST3GAL4, STAG2, STMN1, SUCLG1, SUZ12, TALDO1, TBC1D7, TCEANC2, THOC7, TIMM10, TIMM13, TIMP1, TIMP2, TIPRL, TK1, TKT, TMED2, TMEM106C, TMEM109, TMEM120A, TMEM126B, TMEM138, TMEM160, TMEM87B, TMPO, TNFSF9, TOP2A, TPI1, TPT1, TPX2, TRAPPC2L, TRIM14, TRIM28, TRMT13, TSC22D3, TSN, TTC27, TTF2, TUBA1B, TUBA1C, TUBB, TUBB3, TUBB4A, TUBB4B, TUBG1, TWF1, TXNIP, TXNL4A, TXNRD2, TYMS, U2SURP, UBA2, UBAP2, UBB, UBC, UBE2C, UBE2E1, UBE2N, UBE2S, UBE2T, UQCC6, UQCRH, USO1, USP1, USP47, USP9X, VAPA, VARS1, VDAC3, VMA21, VMP1, VPS29, VRK1, VTA1, WARS1, WASF2, WDR18, WDR45B, WWTR1, XPO1, XPO6, YBX1, YBX3, YDJC, YEATS4, ZC3H12A, ZC3H13, ZC3H14, ZCRB1, ZDHHC24, ZEB2, ZFP36L2, ZMAT5, ZNF121, ZNF302, ZNHIT3, ZWINT

Column: 12276_2024_1259_MOESM2_ESM.xlsx-MN-Activated_T_cell
Genes (704): ABCE1, ABHD5, ABI2, ACIN1, ACO2, ACOT8, ACTN4, ACTR6, ACY1, ADAM10, ADIPOR1, ADISSP, ADRM1, AFG3L2, AGO2, AHSA1, AIFM1, AK6, ALDH9A1, ALDOA, ALYREF, ANAPC11, ANAPC15, ANAPC5, ANKHD1, ANKLE2, ANKRD17, ANKRD36, ANKRD39, ANP32E, ANXA2, ANXA6, AP1S2, AP2A1, AP2S1, APEX1, ARMC10, ARMCX6, ARPC4, ASF1B, ATIC, ATP1A1, ATP5F1A, ATP5MC3, ATP5PO, ATP6AP1, ATP6V0B, ATP6V0D1, ATP6V0E2, ATXN2L, AURKB, BAG6, BANF1, BAX, BAZ1B, BCL7C, BECN1, BHLHE40, BID, BLVRB, BOLA3, BORCS8, BST2, BUD23, C11orf58, C1orf122, C9orf78, CALR, CALU, CAMTA1, CAPRIN1, CARHSP1, CBX5, CCDC12, CCDC124, CCDC82, CCL4, CCL4L2, CCL5, CCNA2, CCT3, CCT4, CCT5, CCT6A, CCT7, CCT8, CD37, CD8A, CDC20, CDC40, CDKN3, CDT1, CEBPZOS, CENPH, CENPM, CENPU, CEP135, CFAP298, CHCHD10, CHERP, CHORDC1, CIAO1, CISD3, CKAP5, CKS1B, CLEC2D, CLIP4, CLK1, CLN6, CLSTN3, CLTC, CMPK1, CMTM6, CNOT1, CNOT9, COA3, COA8, COMMD1, COMT, COPS3, COQ4, CORO1C, COX16, CPSF6, CREBZF, CRIPT, CRTAP, CST3, CST7, CTDSP2, CTNNB1, CTSW, CTSZ, CUEDC2, CUTA, CUTC, CWC25, CXXC1, CYB5R3, CYC1, CYCS, CYTH1, DAZAP1, DBF4, DCAF7, DCPS, DCTN5, DCUN1D5, DDRGK1, DDX24, DDX27, DDX39A, DDX54, DDX55, DENND1B, DERL2, DGCR6L, DHFR, DHRS7, DMAC1, DNAJA2, DNMT1, DNTTIP2, DPM1, DPM3, DPY30, DRAM2, DRG1, DSTN, DUS1L, DYNC2I2, E2F4, EBPL, EEF1B2, EGLN2, EIF2S2, EIF2S3, EIF3A, EIF3D, EIF3E, EIF3I, EIF4A3, EIF4B, EIF4G1, ELAC2, EMC4, EMG1, ERCC1, ERF, ERG28, ESF1, ESYT1, ETFA, ETHE1, EXOSC4, EXOSC5, FAF1, FAHD2A, FAM111A, FAM162A, FAM177A1, FAM32A, FARSA, FARSB, FBL, FBXW7, FDX1, FIBP, FKBP4, FLNA, FNTA, FOXK2, FTSJ3, G3BP1, GALT, GHITM, GINS2, GLG1, GLO1, GLRX5, GMPPB, GNL2, GOLGA4, GOT2, GPATCH4, GPBP1, GPX4, GSTM4, GSTP1, GTPBP4, GYG1, GYPC, H2AZ1, H4C3, HACD3, HACL2, HDLBP, HERC5, HGS, HIRIP3, HLA-DMA, HMGN2, HNRNPA0, HNRNPH2, HSF1, HSP90AB1, HSPA4, HSPA9, HSPD1, IARS1, ICMT, IDH3G, IER5, IFNAR2, IKBIP, ILKAP, INPP4B, INSIG1, INTS13, IP6K2, ISCA1, ISYNA1, ITCH, ITGA1, ITGB1BP1, IVNS1ABP, KATNA1, KCNAB2, KDELR2, KDM1A, KGD4, KHSRP, KIAA1191, KIF20B, KIF21A, KLF2, KLHDC3, KPNB1, KRR1, KXD1, LAPTM4A, LARP4, LDB1, LDHB, LGALS3BP, LIX1L, LMNA, LMNB2, LRP10, LSM3, LSM5, LYPLA2, LZIC, M6PR, MAD2L1, MALT1, MANF, MAP2K1, MAPKAPK2, MAT2A, MAZ, MBD1, MCM3AP, MCM5, MCM6, MCM7, MCMBP, MDFIC, MDK, MED10, MED8, METAP1, METTL17, METTL26, MGP, MKNK2, MLEC, MLH1, MLX, MPC1, MPDU1, MPST, MPV17, MRPL12, MRPL14, MRPL17, MRPL20, MRPL27, MRPL3, MRPL37, MRPL4, MRPL40, MRPL42, MRPL43, MRPL51, MRPL52, MRPL54, MRPL58, MRPL9, MRPS16, MRPS23, MRPS25, MRPS28, MRPS33, MRPS6, MRPS7, MSH6, MT-ND6, MT1E, MTG1, MTHFS, MTMR14, MVB12A, MYC, MYO9B, MZT1, NAA38, NAP1L4, NARF, NARS1, NASP, NBDY, NCAPH, NCLN, NCOA4, NDUFA1, NDUFAF3, NDUFAF8, NDUFB6, NDUFB9, NDUFC1, NDUFC2, NDUFS3, NDUFS6, NFE2L2, NFYB, NGDN, NGRN, NICOL1, NIP7, NME1, NME2, NMRAL1, NMT1, NOL7, NONO, NOP16, NPC2, NR2C2AP, NSUN5, NUCB2, NUCKS1, NUCLEOLIN, NUDT16L1, NUDT5, NUMA1, NUP153, NUP210, NUP54, NUP58, NUP62, NXT1, ODC1, ORAI1, OSTC, OSTF1, OXA1L, P4HB, PA2G4, PABPC4, PAFAH1B3, PAICS, PARK7, PATL1, PBRM1, PBX2, PCBP1, PCLAF, PCMT1, PCMTD1, PCNP, PDAP1, PDCD10, PDHA1, PDIA4, PDIA6, PDLIM1, PET100, PGAM1, PGD, PGP, PHB2, PIEZO1, PIH1D1, PIP4K2A, PKM, PLEKHJ1, PLEKHO1, PMPCA, POLR2B, POLR2C, POLR2H, POLR2K, POLR2L, POM121C, PPA1, PPIF, PPP1CB, PPP1CC, PPP3CC, PQBP1, PRDX2, PRDX3, PRDX4, PRDX5, PRMT1, PSMA3, PSMB1, PSMB10, PSMB5, PSMB6, PSMC4, PSMC5, PSMC6, PSMD12, PSMD2, PSMD3, PSMD7, PSMG1, PSMG3, PTPMT1, PTRH1, PUF60, PUM3, PURA, PYCARD, RAB4A, RABL6, RAD23A, RAF1, RALB, RAN, RANBP1, RAP1B, RASGRP3, RBBP4, RBM14, RBM26, RCC2, RCOR1, REXO2, RFC4, RIC8A, RIMS2, RNASEH1, RNF11, RNF125, RNF126, RNF168, RNF34, RNPS1, RP9, RPAIN, RPL10A, RPL22, RPL26L1, RPL31, RPL32, RPL35A, RPL4, RPL7, RPL8, RPL9, RPLP0, RPS13, RPS15A, RPS16, RPS18, RPS19BP1, RPS2, RPS26, RPS3A, RPS6, RPS6KB2, RPSA, RPUSD1, RRP7A, RTF1, RTL8C, RTN4, RTRAF, RXRB, S100A10, SAR1A, SAR1B, SBDS, SCAMP3, SDF2, SDHC, SDHD, SEC11C, SEC13, SEC22C, SEC23A, SEC61B, SEC61G, SELENOS, SEPTIN11, SGK1, SH3BP1, SIGIRR, SIVA1, SLC25A13, SLC25A3, SLC25A5, SLC2A4RG, SLC39A4, SLC66A2, SLIRP, SMARCA4, SMARCB1, SMC3, SMIM12, SMIM15, SND1, SNRNP25, SNRNP70, SNRPA, SNRPB2, SNRPD1, SNX5, SON, SOX4, SPCS2, SPCS3, SPIDR, SPTSSA, SRM, SRP54, SRP68, SRPK2, SRSF10, SRSF9, SSR3, SSRP1, ST13, STIP1, STMN1, STMP1, STOM, STOML2, SUDS3, SUSD3, TANGO2, TBC1D7, TBCB, TCEAL4, TCF12, TCP1, TFAM, TFDP1, TFG, TGIF1, TGS1, THEM4, THOC6, THRAP3, TIAL1, TIMM10, TIMM17B, TIMM50, TIMM9, TIMMDC1, TKT, TMBIM4, TMED10, TMEM101, TMEM106C, TMEM123, TMEM131, TMEM141, TMEM14A, TMEM14C, TMEM167A, TMEM263, TMEM43, TMSB4X, TNFAIP8, TOMM20, TOMM22, TOMM40, TOMM6, TPD52L2, TPGS2, TPI1, TPRKB, TRABD, TRAP1, TRAPPC12, TRIM28, TRIM44, TRMT10C, TRMT61B, TRRAP, TTC1, TTC27, TUBA1A, TUBA1B, TUBB, TUBB4A, TXN, TXNDC17, TYMS, U2AF2, UBA1, UBE2C, UBE2E3, UBE2H, UBE2I, UBE2M, UBE2R2, UBE2T, UBE3A, UBIAD1, UBL7, UCHL5, UFC1, UGP2, UQCC2, UQCC3, UQCC5, UQCRC1, UQCRQ, URI1, UTP11, UTP18, UTP23, VDAC2, VKORC1, VPS16, VPS35, WASHC3, WBP11, WDR1, WDR43, WRAP73, XTBD1, YIF1B, YIPF3, YIPF5, YTHDC1, YWHAE, YWHAH, YY1, ZBED11, ZC3H12A, ZFAND2A, ZFAND5, ZNF106, ZNF148, ZNF32, ZNF580, ZNF593, ZNF654
